Paper: PMC12381625
Gene lists read by software from the paper's tables and supplementary files (Rummagene). Names were converted to human gene symbols, whatever the organism studied; row order is not kept.

Column: OBY-33-1779-s001.xlsx-S1_VAT_variants-Unnamed_4
Genes (5): CDCA2 FTO IP6K1 PDE4C PEPD

Column: OBY-33-1779-s001.xlsx-S3_GFAT_variants-Unnamed_4
Genes (16): BAIAP2L2 COBLL1 DNAH10 FTO H4C5 KNTC1 LZTS3 MAML2 NCOR2 PEPD PRKAG3 RSPO3 SLC22A3 SNRPC TFAP2B VEGFA

Column: OBY-33-1779-s001.xlsx-S7_MetUFA_variants-Unnamed_4
Genes (17): ADAMTSL3 AK5 BPTF CCDC171 CELF1 FAIM2 FBXL17 FTO GALNT2 HSD17B12 IQCN NPC1 POM121C SKOR1 SLC39A8 TRPS1 WSCD2
